Paper: PMC11327897
Source: Rummagene, which extracts columns of genes from supplementary tables. Genes are given as human symbols even where the study used another organism, and not in the table's order.

Column: v1.xml-TABLE_1-Closest_gene
Genes (15): MPZL2, ADAMTS7, NRG1, TERT, RNF39, CLPTM1L, DCBLD1, C17orf58, MORF4L1, HLA-E, VWA7, FLOT1, JAML, TNXB, CHRNA3

Column: v1.xml-TABLE_2-Gene
Genes (22): CTSH, ARCN1, PSMA4, BRD9, NOL11, SH2D7, C17orf58, LPCAT1, KPNA2, CLPTM1L, RASGRF1, AMZ2, SLC16A6, TRIP13, IL10RA, MRPL36, NDUFS6, CHRNA5, JAML, TERT, TMPRSS13, CD3E
